Gene lists read by software from the paper's tables and supplementary files (Rummagene). Names were converted to human gene symbols, whatever the organism studied; row order is not kept.

Genes (38): ADD3, APLP2, APP, ATP2B4, BIN1, BLTP1, CALD1, CEACAM1, CLSTN1, COL6A3, CTTN, EHBP1, EPB41, ESYT2, EXOC1, FBLN2, FGFR1, FN1, GK, INSR, ITGB4, KIF13A, MACF1, MYL6, MYO18A, NF1, NFYA, NGLY1, NUMB, PI4KB, PTK6, RAC1, SYK, TCF7L2, TNC, VCL, VEGFA, ZNF207
Column: supp_gkv210_nar-03248-a-2014-File008.docx-1-Gene
Caption: SUPPLEMENTARY DATA

Genes (6): CELF2, MBNL1, MBNL2, PTBP1, QKI, RBFOX2
Column: supp_gkv210_nar-03248-a-2014-File008.docx-12-Splicing_factor
Caption: SUPPLEMENTARY DATA

Genes (836): ABCA2, ABCB4, ABI1, ABI3BP, ABLIM1, ABLIM3, ACIN1, ACLY, ACMSD, ACOT9, ACOX3, ACTR3B, ADAM15, ADD3, ADGRF5, ADGRG1, ADGRL2, ADIRF, AFDN, AFMID, AGAP3, AGBL5, AKAP11, AKAP13, AKAP9, AKIP1, ALB, ALDH8A1, ALG2, ALOX15B, AMIGO2, ANAPC16, ANK2, ANK3, ANKRD10, ANKRD11, ANKRD12, ANKS3, ANO1, ANXA13, ANXA6, AP1B1, AP2B1, APBB2, APLP2, APP, ARAP1, ARB2A, ARFGAP2, ARFIP1, ARGLU1, ARHGAP12, ARHGAP17, ARHGAP21, ARHGAP27, ARHGEF10, ARHGEF10L, ARHGEF11, ARHGEF28, ARID4B, ARMC10, ARMCX5, ARNT, ARRB1, ARVCF, ASAP2, ASPG, ASPH, ATG16L1, ATG5, ATG9A, ATP11A, ATP11C, ATP13A3, ATP2B4, ATP5F1C, ATP9B, ATXN2L, BAG6, BAIAP2, BAZ2B, BBX, BCAT2, BCLAF1, BICDL1, BIN1, BLNK, BLTP1, BNIP2, BPTF, BRD8, BTN2A1, C1orf50, C1orf52, C2CD5, CA12, CADM1, CALCOCO1, CALD1, CAMK2B, CAMK2D, CAMK2G, CAMKK2, CANT1, CAP2, CAPN7, CARD8, CARM1, CASK, CASP8, CAST, CBY1, CCDC50, CCL4, CCNDBP1, CCP110, CCSER2, CD44, CD46, CD47, CDCA7L, CDHR5, CDK20, CEACAM1, CEP78, CERS4, CES3, CHCHD7, CHKA, CHORDC1, CHST9, CHTF8, CIMAP3, CIZ1, CLASP1, CLASP2, CLCN3, CLCN6, CLIP1, CLK1, CLK2, CLK4, CLSTN1, CLYBL, CMC1, CNNM2, CNOT4, COA1, COL12A1, COL16A1, COL6A3, CORO7-PAM16, CPEB2, CPT1B, CPTP, CRAMP1, CRAT, CREBZF, CREM, CRTC1, CSNK1E, CSNK1G3, CTDSPL, CTNND1, CTTN, CUTC, CYP20A1, CYP2D6, CYP4A22, D2HGDH, DAB2, DAB2IP, DAZAP1, DBN1, DCAF10, DCAF6, DCLK2, DCUN1D2, DDI2, DDR1, DEDD2, DEF8, DELE1, DEMA1, DENND1A, DENND4C, DGKD, DGLUCY, DGUOK, DHX34, DIAPH1, DIAPH2, DLG1, DMAC2, DMD, DMKN, DMPK, DMTN, DMWD, DNAJC25, DNASE1, DNM1L, DNM2, DOCK7, DOCK9, DOP1A, DPF2, DST, DSTYK, DTNB, DUS4L, DYRK4, ECHDC2, ECM1, ECT2, EDRF1, EHBP1, EHF, EHMT2, EIF4A2, EIF4H, ELMOD3, EMC10, EMC8, EML1, ENAH, ENTR1, ENTREP3, EPB41, EPB41L1, EPB41L2, EPB41L3, EPN1, EPOR, EPS8L2, ERBIN, ERC1, ESYT2, EVA1A, EVI5L, EXOC1, EXOC3L1, EXOC7, EXOSC3, FAM114A1, FAM131A, FAM184A, FAM193B, FAM227B, FAM3D, FAM76B, FASTKD4, FAT1, FBLN2, FBXL12, FBXO25, FBXO31, FBXO38, FES, FGFR1, FGFR1OP2, FGFR2, FIGNL1, FIP1L1, FLNA, FLNB, FLOT2, FMNL3, FMO3, FN1, FNBP1, FNBP4, FNIP1, FNIP2, FOLR1, FRMD8, FXR1, G6PC3, GAB1, GANAB, GEMIN8, GGT1, GGT6, GINS3, GIT2, GK, GK5, GKAP1, GLB1L, GLE1, GLI4, GOLGA2, GOLGA4, GOLGB1, GOLM2, GPR137, GRB10, GTF2I, HDAC7, HEMK2, HES4, HIBCH, HIKESHI, HLA-DMB, HMGN1, HNRNPA1, HNRNPA2B1, HOGA1, HR, HSF2, HSPG2, HYCC1, HYCC2, HYI, IFT122, IFT172, IFT74, IGSF3, IL17RE, IL7R, IMMP1L, INPP4A, INPP5J, INSR, IP6K2, IQSEC1, IRF7, ISOC2, ITGA6, ITGAE, ITGB1BP1, ITGB3BP, ITGB4, ITPR1, JAG2, KANK1, KBTBD3, KCNJ15, KDM1A, KDM6A, KIAA0232, KIAA1191, KIAA1217, KIF12, KIF13A, KIF21A, KLC1, KLF6, KLHDC10, KRABD4, KRAS, KTN1, LAS1L, LCN10, LDB2, LEF1, LGALS8, LGALS9, LIMCH1, LMO7, LPIN1, LRR1, LRRC23, LRRC37B, LRRFIP1, LRRFIP2, LSM14B, LSR, LTBP1, LUC7L, MACF1, MACROD1, MAGI1, MAP2K7, MAP3K3, MAP3K4, MAP3K6, MAP3K7, MAP4K4, MAP7, MAPK10, MAPK8, MAPKAP1, MAPT, MARF1, MARK1, MARK2, MARK3, MAST2, MBNL1, MBNL2, MCAT, MED15, MEGF6, MEIS1, METTL25B, METTL26, MFF, MGLL, MGRN1, MIA2, MICAL3, MINK1, MLKL, MLPH, MOK, MON2, MPRIP, MPZL1, MR1, MRPL33, MRPL52, MRPL55, MRRF, MSI2, MSRB3, MTA1, MTERF4, MTMR1, MTMR12, MTMR2, MTMR3, MYB, MYCBP2, MYEF2, MYH10, MYH11, MYH14, MYL6, MYO18A, MYO1B, MYO5A, MYO5B, MYO6, MYO9A, MYO9B, MYOF, NAA25, NAA60, NADK2, NASP, NAV2, NBEA, NBEAL2, NBPF10, NBPF9, NCAPG2, NCOA1, NCOR2, NDEL1, NDRG2, NDUFAF6, NDUFC1, NDUFV3, NECTIN4, NEDD1, NEDD4L, NEK1, NEO1, NEXN, NF1, NF2, NFASC, NFE2L1, NFIX, NFYA, NGLY1, NIN, NKTR, NME4, NME6, NPHP3, NPL, NPRL3, NR1I3, NR2C2AP, NRCAM, NT5C2, NTAN1, NUBP2, NUDT7, NUMA1, NUMB, OCEL1, ODF2L, OGA, OPA1, OSBPL3, OSBPL8, OSBPL9, P4HA2, PAAF1, PABPC1L, PACRGL, PAK4, PALM, PAM, PAPSS2, PARD3, PARP6, PARP8, PBRM1, PBX1, PC, PCNX3, PCSK6, PCYT2, PDCD10, PDE9A, PDGFA, PDP1, PEX19, PHACTR4, PHB1, PHF8, PHKA1, PHKB, PHLDB2, PI4KB, PICALM, PIGQ, PIKFYVE, PILRA, PIP5K1C, PLA2G5, PLA2G6, PLAGL1, PLCB4, PLD1, PLEKHA1, PLEKHA4, PLEKHA6, PLEKHA7, PLEKHG3, PLEKHM2, PLOD2, PLPP1, PLSCR1, PLSCR3, PLXDC1, POC1B, PODNL1, POLB, POSTN, PPFIA1, PPFIBP1, PPHLN1, PPIL3, PPIP5K1, PPIP5K2, PPM1K, PPP1R12A, PPP1R13B, PPP3CB, PPP4R3B, PRKAG2, PRKD1, PRMT2, PROM1, PRPF40A, PRR3, PRRC2B, PRRC2C, PRUNE2, PSPH, PTBP2, PTK2, PTK2B, PTK6, PTPN13, PTPRF, PTPRS, PTS, PUM2, PUS3, PYM1, R3HDM1, R3HDM2, RAB11FIP3, RAB30, RABGAP1L, RAC1, RAD52, RAI14, RALGPS1, RAP1GAP, RAPGEF2, RAPGEF3, RASA4, RASSF6, RASSF7, RBIS, RBM10, RBM26, RBM39, RBM6, RCBTB2, RCOR3, RECQL5, RELCH, REPS1, RFXANK, RGN, RGS3, RHBDD2, RHEX, RHOT1, RIF1, RIPK2, RNF146, RNFT1, RNH1, RNMT, ROBO1, RPGRIP1L, RPL17, RPS24, RRBP1, RREB1, RUBCN, RWDD1, RWDD2B, RWDD3, RXYLT1, SAP130, SAXO6, SBF1, SCAMP5, SCEL, SCMH1, SCRIB, SEC11A, SEC16A, SEC24B, SEC31A, SECISBP2, SECISBP2L, SEMA3F, SEMA4F, SENP6, SETD4, SETD5, SEZ6L2, SF1, SH3BP1, SH3YL1, SIGIRR, SLAIN2, SLC12A2, SLC17A3, SLC24A1, SLC25A18, SLC25A19, SLC25A26, SLC25A36, SLC28A1, SLC29A1, SLC2A11, SLC35F5, SLC37A2, SLC37A4, SLC66A2, SLC66A3, SLC7A6, SLC9A8, SLK, SLMAP, SLTM, SMAD2, SMARCC2, SMC5, SMPD4, SMTN, SNED1, SNRNP70, SNX14, SNX21, SORBS1, SORBS2, SPAG9, SPATA18, SPATS2L, SPIN1, SPIRE1, SPOP, SPTAN1, SRPK2, SRRM1, SSBP4, ST3GAL5, ST7, STEAP3, STIM1, STRADA, STX16, STX2, STXBP5, SUGP2, SUGT1, SULF2, SUN1, SUOX, SVIL, SYK, SYNC, SYNE1, SYNE2, SYNE4, SYNJ1, SYNRG, SYTL2, TACC1, TAF1A, TANGO2, TARS2, TBC1D1, TBC1D15, TBC1D2, TBC1D23, TBC1D5, TBL1X, TBX3, TCF12, TCF20, TCF7L2, TCIRG1, TCOF1, TEP1, TEX30, TFPI, THEM4, THNSL2, THOC5, THSD4, THUMPD2, TIA1, TJP1, TJP2, TKFC, TLK2, TLN1, TMCC1, TMEM107, TMEM120A, TMEM126B, TMEM175, TMEM184A, TMEM184B, TMEM50B, TMPO, TMTC1, TNC, TNRC6A, TOM1L2, TPCN1, TPD52L1, TPD52L2, TRA2B, TRAK1, TRAK2, TRAPPC2, TRAPPC9, TRIM65, TRIP10, TRIP12, TRMT13, TRPM2, TSC2, TSLIG1, TSTD1, TTC3, TTC31, TTC38, TTC7A, TTC7B, TTC8, TUFT1, TUT7, UAP1, UBTF, UBXN11, UGP2, UIMC1, UNC5B, UPF3B, UPP1, UQCC6, URGCP, USF2, USO1, USP15, USP21, USP53, USP54, USP8, VCL, VEGFA, VEZT, VLDLR, VPS29, VPS39, WBP1, WDFY3, WDR59, WIPI2, WIZ, WNK1, WNK2, XAF1, XG, YBX3, YIPF1, ZBTB7B, ZC3H11A, ZC3H18, ZDHHC16, ZDHHC21, ZDHHC3, ZDHHC7, ZFAND1, ZHX1, ZKSCAN5, ZMIZ1, ZMIZ2, ZMYND11, ZNF138, ZNF160, ZNF195, ZNF207, ZNF263, ZNF33B, ZNF514, ZNF608, ZNF655, ZNF75A, ZRANB2
Column: supp_gkv210_nar-03248-a-2014-File009.xlsx-Table_S2-Unnamed_3
Caption: SUPPLEMENTARY DATA

Genes (31): ABI3BP, ARHGEF11, ASAP2, ATP2B4, CCDC50, CD44, CEACAM1, EHF, EPB41, EPB41L2, ESYT2, FBLN2, FLNA, FN1, GOLGB1, LIMCH1, LMO7, LRRFIP2, MBNL1, MYO6, NUMB, PPP1R13B, PTBP2, PTS, SCEL, SLC28A1, SMTN, SYK, USO1, VEGFA, WDFY3
Column: gkv210.nxml--Gene_name
Caption: in the vast majority of the tumors compared with the corresponding normal samples (Table **2**)  Potential splicing markersFBLN2ABI3BPWDFY3GOLGB1SLC28A1EPB41ARHGEF11CCDC50SYKPTBP2LMO7FN1ATP2B4EHFPPP1R13BCD44ASAP2SMTNLRRFIP2MBNL1EPB41L2FLNAUSO1PTSSCELNUMBVEGFAMYO6ESYT2CEACAM1LIMCH1

Paper: PMC4446417
